Source: Rummagene, which extracts columns of genes from supplementary tables. Genes are given as human symbols even where the study used another organism, and not in the table's order.

Genes (12): PFN1 TGM2 PRDX6 ARHGDIA UMPS DNAJB1 UPF1 NME1 PSMA4 STOM NME2 LSS
Column: main.nxml-Table_2-Gene_name

Genes (15): ALDOC PRDX6 ARHGDIA PFN1 UMPS TGM2 PSMA4 TRPV5 STOM LSS ACLY KSR1 KCNN4 DNAJB1 UPF1
Column: mmc1.pdf-5-Gene_Name

Genes (515): BZW1 TNC S100A4 OTUB1 AHSA1 EEF1D COPS3 RPL31 HNRNPAB MSH5 TARDBP PC CFL1 APRT CLTC CDK1 RPS19 ILF3 IL18 ATP1B3 RPS5 RPL35 RAB21 RPS25 TUFM FLNB LARS1 ACACA COPZ1 ECHS1 ADRM1 CPS1 PSMD11 RPS24 RPL15 CTPS1 CCT5 WDR1 AIMP2 PDIA3 GSTO1 CAPRIN1 PRDX6 ALDOA PSMD5 CAND1 RPL14 SF3A1 KRT79 EIF3B RAB10 YARS1 DDX21 FKBP11 ATP5MG LAMP1 HNRNPK IDH1 RPS15A CD46 MVP PRMT1 MCM4 ACAP2 ATP5PB PAICS ABCF1 CTSD RBM12 GART DLAT MT-CO2 GFPT1 RPL32 PPP1CB DPCD CLTA IMPA2 AHCY XRCC5 PSMD2 TRIM28 DOCK11 RUVBL1 SERBP1 GTF2I RPL36 RPL18A FLII LRRC59 TSFM HADHB CCAR2 S100A11 FARSB RUVBL2 CCT3 EIF6 PRDX1 GALE FLNA PDCD4 KARS1 HEXB TUBA1B MAT2A PARK7 SLC9A5 RBM39 RPS17 HEXA PLIN3 SYNGR2 EPRS1 ATIC PDHA1 UBA6 TPI1 PDHB RPL5 ACTB GNB1 RPL21 PYM1 SSR4 KRT1 HSPA5 KRT8 ARL2 SYNCRIP PHB2 PDCD6IP RPS14 POLR2H ZNF574 NUCLEOLIN UBXN1 ATP5F1A RPLP1 B2M SOD2 TRIM23 PSMC2 PHB1 UBA1 RPS7 PRDX3 DTYMK RPS12 SERPINH1 NACC1 UMPS AP3B2 EIF3F MRPS34 ENO1 ACAT1 HNRNPU TXNRD1 U2AF2 TMEM14C MRPL18 CCT4 KATNAL2 PARD6G MSH2 EIF3A RPS9 RPL10A NNMT RPN1 VAT1 NMNAT3 TUBB HSPB1 DAD1 MCM3 NAMPT KRT9 ILF2 AGO2 ITGA2 ECPAS RAN CAP1 PCBP1 HPRT1 EIF3G NUCB2 RPL12 RPL18 PRKCSH SNRNP70 GANAB BSG MTHFD1 DNAJB11 RPS3A CALR HYOU1 PSMD10 DCTN2 TGM2 LGALS1 SNRPD2 JMJD7 ETFA ALB RPS3 NDUFS8 TXNL1 SLC3A2 LRPPRC IMPDH2 RPS13 ADSS2 LONP1 PDIA6 RPSA TRIP13 EXOSC4 EEF2 COLGALT1 DSTN DCTN4 SRP14 PSMC3 RPL7 TARS1 PSMC6 DUT RPL23 PPA2 HSD17B10 TIMM21 ARF4 YAP1 STRAP KRT18 FDPS KPNA2 PTPN11 CROCC RPL7A DLST IARS1 ANXA1 EIF3H STX10 RPS16 COX5A RPL4 RACK1 GRWD1 SF3B3 EEF1E1 ACTN1 PCNA HSP90AB1 CTNNA1 PAFAH1B3 IDH3A SDHA EEF1G CD44 MAGED2 CPM STOM G6PD CSPG4 PSMA5 P4HA1 RPL22 MRPL17 APMAP FH VTA1 PSMB6 HUWE1 RPL30 STIP1 FEN1 NUBP2 PKM RTTN HSPA9 FARS2 RPL11 PREX2 PFN1 TIMCC RPS11 CCT2 RPS8 ABCE1 DMWD HK2 FARSA ATP1A1 RPLP2 TMTC2 PGK1 DDX3X GET3 CANX RPL17 DNM1L IQGAP1 IPO7 TTN RPS2 RAB7A ZC3H11D MCM6 RPL3 AHNAK VDAC2 MRPS28 KRT82 HSP90B1 PCBP2 CLIC1 KIF5B CHORDC1 NRP2 ARF6 TUBA4A GAPVD1 ALDH18A1 VDAC1 KTN1 ABCA13 NARS1 IPO5 ATP8A2 RPL23A TRAP1 HSPA8 RELA MAGOHB SRM EIF3E MCM2 HSPD1 TFRC DARS1 RPN2 H4C1 CCT7 PSME3 TMED9 DPYSL2 RPL35A GMPS ACTN4 FASN CSE1L PFKP PTGES3 EIF3K RPS10 PSMC1 RPS21 PGRMC2 MRPS27 PSME1 VCP CCT6A EIF4G1 RPL27A TMEM50A PHGDH NUTF2 RPS18 TALDO1 SKIC8 RTN4 PLA2G4A SLC1A5 DMXL2 FSCN1 CACYBP PSMA4 KPNB1 TMEM109 SYCP2 TAGLN2 ARL1 PPIA NACA RHEB LAMTOR4 RPL9 LDHA TCP1 GSS EIF3L ACTG1 ZNF236 NUCB1 KRT2 SSR1 PSME2 PPM1G SNRPD3 RPL8 RCC1 PCYOX1 PAIP1 ACOT7 ACLY HADHA RPS23 PA2G4 RPL13 GAPDH P4HB CTSZ RPS4X ACADM PGD PSMD14 EIF3D SERPINB6 SYPL1 ASPH CPNE1 PRDX5 NME1 MYL6 PRDX4 CDC42 RPS6 SLC44A5 ARCN1 ACP1 PLP2 NPM1 LUC7L3 KRT5 ALDOC S100A6 RPL34 RPL28 RPS15 PPA1 IPO4 ERP29 YWHAQ TPD52L2 MCM7 CAD ARL8A ETFB FKBP4 SNRPE TUBA1C ITGA3 RPS20 UGDH ATP5F1B SERPINB5 ERO1A ANKS1B SNRPF RCN1 EIF3J PRDX2 EIF3I ATP5PD RARS1 ATP5PO PSMD13 TUBB3 CCT8 RPL6 PMM2 EPHA8 RPA1 TKT DHX9 NPEPPS RPL24 SFPQ MIF CALU ASS1 LGALS3 XRCC6 MYH15 LAP3 PPP4C PSMD1 DIRAS2 RAB18 ARL8B KHDRBS2 NIBAN2 RPL19 PSAP RNH1 HNRNPR LDHB ATP5F1C TPR MAP4K4 FBXO22 KRT10 DCTN3 RPL27 HSP90AA1 SUGT1 CMPK1 TYMS STAT6
Column: mmc3.xlsx-proteinGroups-Unnamed_2; mmc5.xlsx-Analysis-Unnamed_2

Paper: PMC11375270
